Gene lists read by software from the paper's tables and supplementary files (Rummagene). Names were converted to human gene symbols, whatever the organism studied; row order is not kept.

Genes (15): CARD18, CCNA1, DSG3, DSP, GJB2, KRT16, KRT17, KRT6A, KRT6B, LGALS7B, LRATD1, PERP, SERPINB5, SH3KBP1, SLPI
Column: mmc1.pdf-2-Bipotent_Progenitor; mmc3.pdf-10-Bipotent_Progenitor

Genes (15): A2M, CLCA2, DKK3, DSC3, FHDC1, GJA1, MYLK, PLAT, PTN, SERPINH1, SESN3, SPARC, SPARCL1, TAGLN, VCAN
Column: mmc1.pdf-2-Basal; mmc3.pdf-10-Basal

Genes (14): CALML3, CST3, KRT14, KRT15, MYL6, RALA, RNF181, RPL15, RPL23, RPL26, RPS20, S100A2, SUMO2, UBE2N
Column: mmc1.pdf-2-Basal_1; mmc3.pdf-10-Basal_1

Genes (11): CCNL1, CHD2, FOSB, FUS, LDLR, NKTR, PNISR, PNN, SARAF, SREK1, SRRM2
Column: mmc1.pdf-2-Basal_2; mmc3.pdf-10-Basal_2

Genes (15): AREG, CALML3, CSTA, GSTP1, ITGA6, KRT14, KRT5, KRT6A, LAMA3, LAMB3, LAMC2, ODC1, PRNP, S100A2, SFN
Column: mmc1.pdf-2-Basal_3; mmc3.pdf-10-Basal_3

Genes (15): ANLN, ASPM, BUB1, CCNB1, CENPE, CENPF, DEPDC1, DLGAP5, HMMR, KIF11, MKI67, NCAPG, NUSAP1, TOP2A, TPX2
Column: mmc1.pdf-2-Proliferating_Basal; mmc3.pdf-10-Proliferating_Basal

Genes (15): AZGP1, C6orf15, CD24, CLDN4, EPCAM, KLK6, KLK7, KRT18, KRT19, KRT7, KRT8, KRT81, MGP, RARRES1, WFDC2
Column: mmc1.pdf-2-Luminal_1; mmc3.pdf-10-Luminal_1

Genes (15): AZGP1, CCL28, CLDN3, DEFB1, GLYATL2, LTF, NR4A1, PLEKHS1, RBM47, RCAN1, SAA2, SCGB1D2, SERPINA3, STAC2, SYNM
Column: mmc1.pdf-2-Luminal_2_Mature; mmc3.pdf-10-Luminal_2_Mature

Genes (16): AKAP12, APOD, DDX39B, DUOX1, ESM1, FAT2, GFPT2, HS3ST2, NKTR, NPIPA6, NQO1, PCSK9, PPFIA4, TAC1, WSB1, XYLT1
Column: mmc1.pdf-3-Gene; mmc3.pdf-11-Gene

Paper: PMC12365826
